Paper: PMC13783829
Source: Rummagene, which extracts columns of genes from supplementary tables. Genes are given as human symbols even where the study used another organism, and not in the table's order.

Column: 40170_2026_454_MOESM1_ESM.docx-3-Protein
Genes (8): APOL1, CRYAB, GPT, HOGA1, NEU4, OGDHL, PGF, SLC25A1
